Paper: PMC12240883
Source: Rummagene, which extracts columns of genes from supplementary tables. Genes are given as human symbols even where the study used another organism, and not in the table's order.

Column: 12672_2025_3147_MOESM1_ESM.docx-0-Ferroptosis-immunogenic_cell_death_related_genes
Genes (43): NOX1, SPP1, ARG2, KRT1, IL6, FANCD2, EZH2, NOX4, FBLN1, IFNG, AKR1C3, CAV1, ID3, ID1, CDCA7, CYP24A1, HSPB1, KRT17, IDO1, LTF, PRKCB, JUN, CDKN1A, CP, ALOX12, MELTF, CDK1, ANXA1, CD36, MAPT, FGFR4, TIMP1, HP, ALB, PRC1, HELLS, CDKN2A, BIRC5, AURKA, KPNA2, PCSK9, HMGB3, SELENOP

Column: 12672_2025_3147_MOESM2_ESM.docx-0-Differentially_expressed_genes
Genes (46): LTB, TPSB2, CCL5, SMIM14, SPOCK2, CPA3, SPARCL1, GZMA, TIMP1, KRT18, MS4A2, IGFBP6, RGS13, CST3, RAMP2, CD7, MGP, CD79B, GZMB, ADIRF, S100A9, AGR2, CD27, MS4A1, KLRB1, TCL1A, GSN, SPINK1, S100A8, BANK1, PTGDS, TFF3, IRF7, IGLL5, TCF4, TPSAB1, IRF8, PIGR, IGFBP7, CFD, JCHAIN, IL7R, CD79A, LYZ, HPGDS, DCN
